Paper: PMC10072074
Source: Rummagene, which extracts columns of genes from supplementary tables. Genes are given as human symbols even where the study used another organism, and not in the table's order.

Column: KEPI_18_2195307.nxml--Gene_symbol
Caption: upregulation of ESR1 and VEGFC while those in the promoter might explain IL20RA downregulation (**Table 2**)  DNA methylation and transcriptional changes of important geneslog2FoldChangeESR1cg02285263ITLN1AHNAK2VEGFCFFAR2IL20RADCHS2EYA2cg26273742cg17485169KCNA5KCNIP1
Genes (10): EYA2, DCHS2, AHNAK2, ITLN1, KCNA5, VEGFC, IL20RA, FFAR2, KCNIP1, ESR1
